Source: Rummagene, which extracts columns of genes from supplementary tables. Genes are given as human symbols even where the study used another organism, and not in the table's order.

Genes (1907): A2M, ABCA1, ABCA4, ABCB4, ABCB7, ABCC8, ABCC9, ABCG1, ABL1, ACADS, ACAT1, ACBD3, ACE, ACE2, ACKR1, ACOX1, ACSL4, ACSL5, ACTN4, ACVR1, ADA, ADAM17, ADAM9, ADAMDEC1, ADAMTS12, ADCYAP1, ADCYAP1R1, ADIPOQ, ADIPOR1, ADM, ADORA2A, ADORA2B, ADORA3, ADRA1A, ADRA1B, ADRA1D, ADRB3, ADRM1, ADTRP, AFAP1, AFAP1L2, AFP, AGER, AGR2, AGT, AGTR1, AHR, AHSG, AICDA, AIMP1, AIRE, AKAP10, AKIP1, AKIRIN2, AKT1, AKT2, AKT3, ALB, ALDH1A2, ALDH1A3, ALG10, ALG5, ALG6, ALG8, ALKBH1, ALKBH7, ALOX15, AMBP, AMOT, AMOTL1, ANG, ANGPT1, ANGPT2, ANGPTL4, ANKRD42, ANKS1A, ANKS6, ANXA1, ANXA4, ANXA7, APC, APEX1, APOA1, APOC1, APOE, APOL1, APP, APPL1, AR, AREG, ARHGAP21, ARHGDIA, ARHGDIB, ARHGEF11, ARHGEF17, ARHGEF28, ARID1A, ARK2C, ARL11, ARL5B, ARNT, ARRB1, ARRB2, ASCL2, ASH1L, ASIP, ASPN, ATF1, ATF2, ATF3, ATF4, ATF6, ATF7, ATG16L1, ATG5, ATG7, ATM, ATP1A2, ATP2B2, ATP6AP2, ATP7B, ATXN2, AVP, AXIN1, AZGP1, B4GALNT1, B4GALT6, BACH1, BAG2, BAG4, BANK1, BAP1, BATF2, BAX, BCAP31, BCAR1, BCL10, BCL2, BCL2L1, BCL3, BCL6, BCS1L, BDKRB1, BDKRB2, BDNF, BECN1, BHLHA15, BHLHE40, BID, BIRC2, BIRC3, BMP10, BMP4, BMP7, BMPR2, BMX, BNIP3L, BPI, BPIFA1, BRAF, BRCA1, BRD2, BRD4, BRMS1, BSCL2, BSG, BTC, BTG2, BTK, BTNL2, BUD23, C1QA, C1QBP, C1QL1, C1QTNF1, C1QTNF4, C3, C3AR1, C5, C5AR1, C5AR2, C6, C7, C9, C9orf72, CA4, CA9, CAB39L, CALCA, CALR, CAMK4, CAMP, CAPN3, CARD14, CARD9, CARM1, CASP1, CASP10, CASP8, CASQ1, CASR, CAT, CAV1, CBL, CBR1, CBX5, CBX7, CCDC88A, CCK, CCL1, CCL11, CCL15, CCL2, CCL21, CCL22, CCL3, CCL3L3, CCL5, CCN1, CCN3, CCN5, CCND1, CCR2, CCR4, CCR5, CCR6, CD14, CD160, CD163, CD200R1, CD24, CD244, CD247, CD274, CD28, CD300C, CD300E, CD36, CD38, CD3E, CD40, CD40LG, CD44, CD70, CD74, CDC42BPB, CDH1, CDH5, CDK19, CDK5R1, CDK5R2, CDK8, CDK9, CDKN1A, CDKN2A, CDX1, CDX2, CEACAM1, CEACAM21, CEACAM6, CEACAM7, CEBPA, CEBPB, CEBPD, CEBPE, CEBPG, CERK, CFB, CFD, CFI, CFL1, CFLAR, CFTR, CGAS, CHCHD4, CHD1, CHGA, CHRM1, CHRM2, CHRM3, CHRNA7, CHUK, CIDEB, CIRBP, CISH, CITED2, CITED4, CLCN5, CLCN7, CLDN2, CLDN7, CLEC10A, CLEC14A, CLEC4E, CLEC4M, CLEC7A, CLIC4, CLIP1, CLPP, CLTRN, CLU, CMKLR1, CNR1, CNR2, CNTF, CNTFR, COCH, COL10A1, COL17A1, COL18A1, COL1A1, COL4A3, COL5A1, COL6A2, COLEC12, COP1, COPA, COPS5, COQ7, CORT, COX10, CP, CPEB2, CPT1B, CPT1C, CRADD, CRBN, CREB1, CREB3L1, CREB3L2, CREBBP, CREM, CRH, CRIP2, CRP, CRTC1, CRY1, CRY2, CSF1, CSF1R, CSF2, CSF2RA, CSF2RB, CSF3, CSK, CST3, CTBP1, CTCF, CTF1, CTH, CTLA4, CTNNB1, CTR9, CTSB, CTSC, CTSG, CTSK, CTTN, CUX1, CX3CL1, CX3CR1, CXADR, CXCL1, CXCL10, CXCL12, CXCL2, CXCL3, CXCL8, CXCR2, CXCR4, CYB561A3, CYB5R4, CYBA, CYBB, CYLD, CYP11B1, CYP19A1, CYP2C9, CYP2E1, CYP2J2, CYP7A1, CYRIA, CYSLTR2, DAB2IP, DACH1, DAP3, DAXX, DCAF1, DCN, DCTN4, DDB2, DDIT3, DDOST, DDR2, DDX17, DDX3X, DDX5, DEK, DEPTOR, DGCR8, DGKA, DGKH, DHCR7, DHX15, DHX9, DICER1, DISC1, DNASE2, DNM2, DNMT1, DNMT3A, DNMT3B, DOCK8, DOT1L, DPF3, DPP4, DPY30, DRD1, DST, DUOX1, DUSP1, DUSP10, DUSP11, DUSP4, DUSP5, DUX4, DYRK1B, DYSF, E2F1, E2F3, EBF1, EBF3, EBI3, ECD, ECE1, ECM1, ECSIT, EDEM1, EDN1, EDN2, EDN3, EDNRA, EDNRB, EED, EEF1A1, EFNA1, EFNA2, EFNA3, EFNA4, EFNA5, EGF, EGFL7, EGFR, EGLN1, EGLN2, EGR1, EGR2, EHD4, EHF, EHMT1, EIF2AK2, EIF2AK3, EIF2AK4, EIF4A1, EIF4EBP1, EIF4EBP2, EIF4EBP3, EIF4G2, ELANE, ELAVL1, ELF3, ELF4, ELF5, ELK1, ELK3, ELK4, ELL, ENTPD1, EP300, EPAS1, EPB42, EPGN, EPHB1, EPHX2, EPN3, EPO, EPOR, EPSTI1, ERBB2, ERBB3, ERBB4, ERC1, EREG, ERG, ERH, ERN1, ERN2, ERO1A, ERVW-1, ESR1, ESR2, ESRRA, ESRRG, ETS2, ETV4, ETV5, EVX2, EXOSC10, EYA4, EZH2, F10, F2, F2R, F2RL1, F2RL3, F3, F7, FAAH, FABP4, FABP5, FADD, FAM168A, FAM177A1, FANCC, FAS, FASLG, FAT1, FBXO25, FBXO32, FBXO42, FBXO8, FBXW7, FCAR, FCER1G, FCGR1A, FCGR2A, FCGR2B, FCN1, FDFT1, FEM1A, FEV, FFAR2, FFAR4, FGB, FGF1, FGF14, FGF19, FGF2, FGF21, FGF4, FGF5, FGF6, FGFR1, FICD, FLCN, FLI1, FLNA, FLT1, FLT3, FLT3LG, FLVCR1, FN1, FOLR1, FOS, FOSB, FOSL1, FOXA1, FOXC1, FOXL2, FOXM1, FOXO1, FOXO3, FOXO4, FPR1, FPR2, FSTL1, FTMT, FUS, FYN, FZD9, G6PD, GAB1, GAB2, GABARAP, GABARAPL1, GABARAPL2, GABRG2, GAD1, GADD45A, GALP, GAPDH, GAS2L3, GAS6, GAST, GATA1, GATA2, GATA4, GATAD2B, GATM, GBA1, GCA, GCN1, GCNT1, GDF11, GDF2, GFAP, GFI1, GFI1B, GFRA2, GH1, GHRL, GIP, GIPR, GJA1, GLI1, GLI2, GLI3, GLIS2, GLP1R, GLRX, GMFG, GNA13, GNA14, GNA15, GNAI3, GNAQ, GNAS, GNRH1, GNRH2, GOPC, GPD1L, GPER1, GPHA2, GPHB5, GPNMB, GPR132, GPR32, GPR37, GPR4, GPR68, GPR87, GPRC5A, GPRC6A, GPS2, GPX1, GPX8, GRAMD4, GRAP, GRK2, GRM5, GRN, GRP, GSK3B, GSTM1, GSTO1, GTF2F2, GTF2I, GUCA2B, GUSB, GZMA, H1-1, H1-6, H2AX, HACE1, HAMP, HAND2, HAO1, HAS2, HAVCR1, HBB, HBEGF, HBP1, HCAR1, HCAR2, HCRT, HDAC1, HDAC2, HDAC3, HDAC6, HDAC7, HDC, HDGF, HEPH, HFE, HGF, HGS, HIF1A, HIF3A, HIPK2, HIRA, HIVEP2, HLF, HLX, HMGA1, HMGB1, HMGB2, HMGCS2, HMGN2, HMGXB4, HMOX1, HNF1B, HNF4A, HNRNPA1, HNRNPA2B1, HNRNPAB, HOXA10, HOXA11, HOXA13, HOXA4, HOXA5, HOXA6, HOXB4, HOXB7, HOXD10, HRAS, HRG, HS6ST1, HS6ST2, HSD11B1, HSD17B14, HSF1, HSF2, HSP90AA1, HSP90B1, HSPA5, HSPA9, HSPB1, HSPB2, HSPB3, HSPB6, HSPB8, HSPD1, HSPG2, HTR7, HTT, HYAL2, IAPP, ICAM1, ID1, ID2, ID3, IDH2, IDO1, IFI16, IFIH1, IFIT1, IFNA10, IFNA14, IFNA16, IFNA17, IFNA2, IFNA21, IFNA4, IFNA5, IFNA6, IFNA7, IFNA8, IFNAR1, IFNAR2, IFNB1, IFNE, IFNG, IFNGR1, IFNK, IFNL1, IFNL2, IFNL4, IFNLR1, IFNW1, IGF1, IGF1R, IGF2, IGFBP1, IGFBP7, IKBIP, IKBKB, IKBKE, IKBKG, IKZF1, IKZF2, IKZF3, IL10, IL10RA, IL10RB, IL11, IL11RA, IL12A, IL12B, IL13, IL15, IL15RA, IL16, IL17A, IL17B, IL17C, IL17D, IL17F, IL17RA, IL17RB, IL17RD, IL18, IL18BP, IL18R1, IL18RAP, IL1A, IL1B, IL1R1, IL1R2, IL1RAP, IL1RAPL1, IL1RN, IL2, IL20RA, IL21, IL22, IL22RA1, IL22RA2, IL24, IL25, IL26, IL27, IL27RA, IL3, IL32, IL33, IL33R, IL36A, IL36B, IL36G, IL36R, IL36RN, IL37, IL4, IL4I1, IL5, IL6, IL6R, IL6ST, IL7, ILF3, INAVA, ING4, INHBA, INPP5D, INS, INSIG1, INSR, INTS11, IP6K2, IPMK, IRAK1, IRAK2, IRAK3, IRAK4, IRF1, IRF2, IRF2BP1, IRF3, IRF4, IRF5, IRF6, IRF8, IRF9, IRGM, IRS1, IRS2, IRX5, ISG15, ISLR, ITCH, ITGA2, ITGA3, ITGA6, ITGA7, ITGA9, ITGAM, ITGB1, ITGB2, ITGB3, ITK, IVNS1ABP, JAG2, JAK1, JAK2, JAK3, JUN, JUNB, JUND, KAT2A, KAT2B, KAT5, KCNE2, KCNIP3, KCNJ10, KCNJ11, KCNN4, KCNQ1, KDELR1, KDM1A, KDM2B, KDM3A, KDM4A, KDM4C, KDM5B, KDM6A, KDM8, KEAP1, KIDINS220, KIF3A, KIFAP3, KIT, KITLG, KL, KLB, KLF11, KLF2, KLF4, KLF5, KLF6, KLF7, KLHL21, KLK1, KLK5, KLRG1, KNG1, KRAS, KRT14, KRT17, KRT18, KRT5, KSR2, LAIR1, LAMA4, LAMA5, LAMP2, LAMTOR5, LARP1, LAT2, LATS1, LATS2, LAYN, LBP, LCN2, LCOR, LDLR, LECT2, LEFTY2, LEP, LEPR, LETMD1, LGALS1, LGALS3, LGALS4, LGALS8, LIF, LILRA2, LILRB1, LIMS1, LIPE, LLGL2, LMNB1, LONP1, LOXL1, LPA, LPAR1, LPAR2, LPAR3, LPAR5, LPIN1, LPIN2, LPL, LRBA, LRG1, LRP1, LRP5, LRP6, LRPAP1, LRPPRC, LRRC19, LRRC26, LRRC4C, LRRC8E, LTA, LTB4R, LTBR, LUC7L3, LUM, LY6E, LY96, LYL1, LYN, MACROD1, MACROH2A1, MAFB, MALSU1, MALT1, MAML1, MAOA, MAP2K1, MAP2K2, MAP2K3, MAP2K4, MAP2K5, MAP2K6, MAP2K7, MAP3K1, MAP3K11, MAP3K12, MAP3K13, MAP3K14, MAP3K3, MAP3K4, MAP3K5, MAP3K7, MAP3K8, MAP4, MAPK1, MAPK10, MAPK11, MAPK13, MAPK14, MAPK3, MAPK7, MAPK8, MAPK8IP1, MAPK8IP2, MAPK9, MAPKAP1, MAPKAPK2, MAPKAPK3, MAPKBP1, MAPT, MARCHF2, MARCHF3, MARCO, MARK2, MASTL, MAT1A, MAVS, MAX, MAZ, MBNL1, MBNL2, MBNL3, MBTD1, MCF2, MCOLN1, MDC1, MDM2, MECP2, MED30, MEF2A, MEF2C, MEFV, MEMO1, MEOX2, MEP1A, MET, METRNL, METTL3, MFN2, MGAT3, MGAT4C, MIB2, MICU1, MIF, MKNK1, MLLT3, MLXIPL, MMP1, MMP10, MMP12, MMP14, MMP3, MMP8, MMP9, MNT, MOG, MOGAT1, MOGS, MRGPRX1, MRPL12, MRPL14, MRTFA, MRTFB, MSLN, MSR1, MST1, MST1R, MSTN, MT-ND2, MTA1, MTM1, MTOR, MUC1, MUC13, MUC2, MUC5AC, MVP, MXD1, MYADM, MYB, MYBL2, MYC, MYCL, MYCN, MYD88, MYF6, MYL9, N4BP1, NAALADL2, NAB1, NAB2, NAMPT, NANOG, NBEAL2, NBR1, NCEH1, NCK1, NCOA1, NCOA2, NCOA3, NCOA6, NCOR1, NCOR2, NCR2, NDFIP1, NDRG1, NDUFAF3, NEIL2, NEK6, NEK7, NEU3, NEUROG1, NF1, NFAT5, NFATC1, NFATC2, NFATC3, NFE2L2, NFKB1, NFKB2, NFKBIA, NFKBIB, NFKBIE, NFKBIZ, NFYA, NGF, NHERF1, NIBAN2, NKRF, NKX2-1, NKX2-3, NKX3-1, NLRC4, NLRC5, NLRP10, NLRP12, NLRP2, NLRP3, NMB, NME1, NME3, NMRAL1, NOD1, NOD2, NONO, NOS1, NOS2, NOS3, NOTCH1, NOX1, NOX4, NOX5, NOXO1, NPC1, NPC2, NPM1, NPPA, NPS, NPVF, NPY1R, NR1D1, NR1D2, NR1H2, NR1H3, NR1H4, NR1I2, NR2C2, NR2F6, NR3C1, NR3C2, NR4A1, NR4A3, NR5A2, NRAS, NRDE2, NRF1, NRG1, NRG2, NRTN, NSD1, NSD2, NSUN3, NTN1, NTRK1, NTRK2, NTS, NUCB2, NUCLEOLIN, NUDT16L1, NUPR1, OCLN, OGA, OGG1, OGT, OLR1, OMG, OPA1, ORAI1, ORMDL3, OSCAR, OSM, OSMR, OTUD7B, P2RX4, P2RX7, P2RY1, P2RY11, P2RY2, P2RY4, PACS2, PADI2, PAEP, PAK1, PAPOLA, PARD3, PARK7, PARP1, PARP14, PARP9, PARPBP, PAX7, PDCD4, PDE10A, PDE3B, PDE4B, PDGFA, PDGFB, PDIA6, PDK4, PDLIM2, PDPK1, PDX1, PEBP1, PELI1, PELI2, PELP1, PEMT, PEX14, PF4, PFKFB3, PFN2, PGF, PGLYRP2, PGR, PHB1, PHF21A, PHLPP1, PI3, PI4K2A, PIAS2, PIK3CA, PIK3CD, PIK3CG, PIK3R1, PIKFYVE, PILRA, PIMREG, PIN1, PINK1, PITX2, PKD1, PKM, PLA2G10, PLA2G2A, PLA2G2F, PLA2G4A, PLA2R1, PLAA, PLAGL1, PLAGL2, PLAT, PLAU, PLAUR, PLCB1, PLCE1, PLCG1, PLCG2, PLD1, PLEC, PLG, PLP1, PML, PMM2, PNKP, PNN, PNPLA2, PNPLA8, PNPT1, POLG, POLR3G, POMC, PON1, PON2, POU2F1, POU4F3, POU5F1, PPARA, PPARD, PPARG, PPARGC1A, PPARGC1B, PPIF, PPP1R13L, PPP1R15A, PPP1R1A, PPP2CA, PPP2R5C, PPP3CA, PPRC1, PPT1, PPY, PRC1, PRDM1, PRDX2, PRDX3, PRDX4, PRF1, PRG3, PRKAA1, PRKAA2, PRKAB1, PRKAG3, PRKCA, PRKCB, PRKCD, PRKCE, PRKCI, PRKCQ, PRKD1, PRKD2, PRKG2, PRKN, PRL, PRLH, PRNP, PROC, PROK1, PROK2, PROM1, PROS1, PRTN3, PSEN1, PSEN2, PSMA2, PSMB10, PSMB11, PSMB8, PSMC4, PSMC5, PSMD10, PSMD6, PTAFR, PTCD1, PTEN, PTGER1, PTGER2, PTGER4, PTGES, PTGES3, PTGFR, PTGIS, PTGS1, PTGS2, PTH, PTHLH, PTK2, PTK2B, PTPA, PTPN1, PTPN11, PTPN12, PTPN22, PTPN6, PTPRE, PTPRJ, PTPRT, PTX3, PYCARD, PYGO1, RAB10, RAB5B, RAB7A, RAB7B, RABGEF1, RAC1, RAC2, RACK1, RAF1, RAG1, RAG2, RAMP3, RAPGEF1, RARA, RARB, RARG, RARRES2, RASGRF1, RASSF1, RASSF5, RB1, RB1CC1, RBBP5, RBM5, RBM8A, RBMX, RC3H1, RCAN1, RCE1, REG3A, REL, RELA, RELB, REN, RET, RETN, RFX5, RGMB, RGS10, RHOA, RHOB, RICTOR, RIGI, RING1, RIPK1, RIPK2, RNASE1, RNASE2, RNASEH2A, RNASEH2B, RNASEL, RND3, RNF138, RNF152, RNF31, ROCK1, ROCK2, RORA, RORC, RPL19, RPLP2, RPS15, RPS19, RPS3, RPS6KA2, RPS6KA3, RPS6KA4, RPS6KA5, RPS6KB1, RPSA, RPTOR, RRP1B, RSPO3, RTN4, RUVBL1, RXRA, RXRB, RXRG, RYBP, S100A4, S100A6, S100A7, S100A8, S100A9, S100B, S1PR1, S1PR2, S1PR3, SAA1, SAFB, SAFB2, SAMHD1, SAMSN1, SART1, SASH1, SAV1, SBDS, SCARA3, SCARA5, SCARB1, SCARB2, SCD, SCGB1A1, SCN1B, SCN7A, SCNN1A, SCNN1B, SCNN1G, SCP2, SDC1, SDF4, SDHB, SEC22B, SEL1L, SELE, SELENOK, SELENOS, SELP, SELPLG, SEMA7A, SENP3, SENP5, SENP6, SERPINA1, SERPINB3, SERPINC1, SERPIND1, SERPINE1, SERPINE2, SERPINF1, SERTAD1, SERTAD2, SETBP1, SETD2, SETD4, SETX, SFTPA1, SFTPA2, SFTPC, SFTPD, SGF29, SGMS2, SGPL1, SGPP1, SGPP2, SH2D3C, SH3GLB2, SH3KBP1, SH3TC2, SHARPIN, SHC1, SIGIRR, SIGLEC16, SIGLEC7, SIGLEC8, SIGLEC9, SIN3A, SIN3B, SIPA1, SIRPA, SIRT1, SIRT3, SIRT6, SKP2, SLAMF1, SLC11A1, SLC17A9, SLC1A2, SLC29A1, SLC31A1, SLC40A1, SLC48A1, SLC4A5, SLC52A1, SLC7A2, SLC8A1, SLC9A1, SLPI, SMAD1, SMAD3, SMAD4, SMAD6, SMAD7, SMARCA4, SMARCE1, SMCR8, SMPD1, SMYD1, SMYD5, SNAI1, SNAI2, SNCA, SND1, SOAT1, SOCS1, SOCS2, SOCS3, SOCS5, SOCS6, SOD1, SOD2, SOD3, SOX11, SOX14, SOX2, SOX4, SP1, SP100, SP110, SP3, SP4, SPHK1, SPHKAP, SPI1, SPMAP1, SPON2, SPP1, SPTBN1, SPTLC2, SPZ1, SQSTM1, SRC, SREBF1, SREBF2, SRF, SRRT, SRSF3, SSC5D, SSPN, ST14, ST6GAL1, STAMBPL1, STAP2, STAT1, STAT2, STAT3, STAT4, STAT5A, STAT5B, STAT6, STC1, STING1, STK11, STK38, STK38L, STK40, STXBP3, STXBP4, SUMO1, SUMO2, SUMO3, SUPT16H, SUPT20H, SURF1, SV2A, SV2B, SYK, SYP, SYVN1, TAB1, TAC1, TACR1, TAF1, TAL1, TANK, TAP1, TAPBP, TARDBP, TAS2R14, TAX1BP3, TBC1D23, TBK1, TBP, TBX20, TBX5, TBXA2R, TCF12, TCF21, TCF3, TCF4, TCF7L2, TCIM, TCL1A, TEAD4, TERF2IP, TERT, TET2, TF, TFAP2A, TFAP2B, TFAP2C, TFAP2E, TFF1, TFF3, TFPI2, TFRC, TGFA, TGFB1, TGFBR1, TGFBR2, TGIF1, TGIF2LX, TGM2, TH, THBD, THBS1, THBS2, THBS4, THEM4, THPO, THRA, THRB, TICAM1, TIFA, TIMP3, TIPE2, TIRAP, TLE1, TLE3, TLN2, TLR1, TLR10, TLR2, TLR3, TLR4, TLR5, TLR6, TLR7, TLR8, TLR9, TMEM126A, TMEM184A, TMEM79, TMEM9B, TMSB4X, TNC, TNF, TNFAIP3, TNFAIP6, TNFAIP8, TNFRSF10B, TNFRSF12A, TNFRSF18, TNFRSF1A, TNFRSF1B, TNFRSF25, TNFRSF4, TNFRSF6B, TNFRSF9, TNFSF10, TNFSF11, TNFSF12, TNFSF13B, TNFSF14, TNFSF15, TNFSF9, TNIP1, TNIP3, TNPO2, TOLLIP, TOR1A, TOR2A, TP53, TP63, TP73, TPR, TPSD1, TPSG1, TPST1, TPT1, TRADD, TRAF2, TRAF3, TRAF3IP2, TRAF5, TRAF6, TRAIP, TRAP1, TREM1, TREM2, TREX1, TRG, TRIL, TRIM2, TRIM28, TRIM3, TRIM38, TRIM63, TRPA1, TRPC1, TRPC6, TRPM2, TRPM3, TRPV1, TRPV4, TSC1, TSC2, TSC22D1, TSC22D3, TSLP, TSPO, TUG1, TUT4, TWIST1, TWIST2, TWNK, TXN, TXNDC2, TXNDC5, TXNIP, TYK2, TYMP, TYROBP, UACA, UBB, UBE2V1, UCHL1, UCN, UCN2, UNC5B, UNC93B1, UPF2, UPK3A, UQCC3, USF1, USP1, USP18, USP19, USP21, USP29, USP38, USP7, VAV1, VCAN, VCL, VCP, VDR, VEGFA, VEGFC, VEGFD, VEZF1, VIP, VIPR1, VLDLR, VPS18, VRK2, VTN, WARS1, WBP2, WDR83, WFDC1, WLS, WNK3, WNT1, WNT3A, WNT5A, WRN, WT1, WWP1, WWTR1, XBP1, XDH, XIAP, XPA, YAP1, YARS1, YARS2, YBX1, YES1, YOD1, YWHAB, YWHAZ, YY1, ZBP1, ZBTB10, ZBTB16, ZBTB33, ZBTB7A, ZBTB7B, ZC3H10, ZC3H8, ZC3HAV1, ZDHHC7, ZEB1, ZFHX3, ZFP36, ZFP64, ZFPM1, ZFY, ZG16, ZIC1, ZIC3, ZMPSTE24, ZNF106, ZNF197, ZNF281, ZNF300, ZNF410, ZNF426, ZNF549, ZNF580, ZNF581, ZNF599, ZNF710, ZNF740, ZYX
Column: mmc5.xlsx-superficial_conjunctival_epith-Upstream_Regulator

Genes (536): ABCA13, ACTR2, ADAM9, ADGRF1, ADH1C, ADH7, AGR3, AKAP14, ALDH1A1, ALDH1A3, ALDH3A1, ALDH3B1, ALDOA, ALOX15, ANKRD37, ANKRD66, ANKUB1, ANXA3, APLP2, AQP3, AQP5, AREG, ARL6IP5, ARMC3, ARPC1A, ARPC2, ARPC5, ASAH1, ATP10B, ATP1B1, ATP5PO, ATP6V0C, ATP6V1F, ATP6V1G1, AZGP1, B2M, B4GALT1, B4GALT5, B9D1, BCAP29, BCAS1, BID, BIRC3, BPGM, BPIFA1, BPIFB1, BRI3, BSCL2, BTG2, BZW1, C11orf97, C12orf75, C1orf56, C21orf58, C3, C6orf132, CALML4, CAMK2N1, CAP1, CAPS, CAPSL, CARS1, CAST, CAV2, CCDC146, CCDC17, CCDC170, CCDC190, CCDC74A, CCDC78, CCL20, CCN1, CCN2, CCND1, CD44, CD46, CD47, CD63, CD74, CD82, CDC42, CDC42EP5, CDC50A, CDHR3, CDHR4, CDK6, CDKN1A, CDKN2A, CDKN2B, CEACAM5, CEACAM6, CEACAM7, CEBPB, CEBPD, CEP126, CES1, CETN2, CFAP126, CFAP144, CFAP157, CFAP210, CFAP221, CFAP263, CFAP276, CFAP300, CFAP43, CFAP45, CFAP53, CFAP70, CFAP73, CFAP90, CFAP95, CFAP96, CFB, CFD, CFL1, CHST9, CIAO2B, CIBAR2, CIMAP1B, CIMAP3, CIMIP1, CIMIP2B, CITED4, CKB, CLDN1, CLDN3, CLDN7, CLTB, CLU, CLXN, COXFA4L3, CP, CREB3L2, CRIP1, CROCC, CSPP1, CST6, CTNNB1, CTSC, CTSD, CXCL1, CXCL2, CXCL3, CXCL5, CXCL6, CXCL8, CYBA, CYP2B6, CYP2F1, CYP4B1, DDIT3, DDIT4, DEFB4A, DEGS2, DENND2B, DHRS9, DNAAF1, DNAH10, DNAH11, DNAH12, DNAH3, DNAH5, DNAH6, DNAH7, DNAH9, DNAJA4, DNALI1, DNPH1, DRC1, DRC3, DRC9, DSC2, DSG2, DST, DTHD1, DUOX2, DUOXA2, DUSP4, DUSP5, DYNC2H1, DYNLRB2, DYNLT2B, DYNLT4, ECRG4, EDN1, EEF1A1, EEF1G, EEF2, EFHC1, EGR1, EMP1, ENC1, ENKUR, EPAS1, EPHX1, ERGIC3, ERICH3, ERO1A, F3, FAM216B, FAM229B, FAM3C, FAM81B, FCGBP, FHAD1, FN1, FNDC3B, FOS, FOXC1, FOXJ1, FTH1, FXYD5, FYB1, GABARAP, GALNT1, GALNT5, GCNT3, GIPC1, GLRX, GNAS, GNB1, GOLM1, GPRC5A, GPX1, GRN, GSN, GSTA1, GSTA2, GTF2I, H1-10, H1-2, H2AC6, H2AJ, H2AZ1, H2AZ2, H3-3A, H3-3B, HEBP2, HES1, HES4, HIF1A, HLA-B, HLA-C, HLA-DRA, HMGN3, HOATZ, HOMER3, HSPG2, HYDIN, ICAM1, ID1, IDO1, IFI27, IFITM1, IFITM2, IFNGR1, IFT172, IFT57, IGFBP3, IGFBP5, IGFBP7, IK, IL17C, IL1R1, IL1RN, INSR, ISG15, ITGB1, ITGB6, ITGB8, IVL, JAK1, JTB, JUN, JUND, KDELR2, KIF21A, KIF9, KRT13, KRT16, KRT17, KRT18, KRT5, KRT6A, KRT7, KRT8, KYNU, LAMB3, LCN2, LDHA, LDLRAD1, LEPROT, LIPH, LITAF, LRATD2, LRRC23, LRRC46, LRRIQ1, LYN, LYPD2, MACC1, MACROH2A1, MAP3K19, MAPK15, MARCKS, MARCKSL1, MBOAT2, MET, MGST1, MICOS10, MICOS13, MIF, MLF1, MMP10, MMP7, MNS1, MORN2, MORN5, MS4A8, MSMB, MT-ATP6, MT-ATP8, MT-ND4, MT-ND4L, MT-ND6, MT1E, MUC1, MUC5AC, MUC5B, MYEOV, MYOF, MZT2B, NABP1, NAMPT, NCCRP1, NDRG2, NDUFC2, NENF, NGRN, NIBAN2, NMB, NME2, NME5, NQO1, NR2F6, NR4A1, NTN4, NUCB2, NUDC, NUPR1, NWD1, ODAD1, OLFM4, OMG, P4HTM, PDCD6, PDLIM4, PDZK1IP1, PHLDA2, PHLDA3, PI3, PIERCE1, PIGR, PIP, PLA2G2A, PLAAT4, PLAC8, PLAT, PLAU, PLEKHS1, PLK2, PMEPA1, PON2, PPBP, PPIL6, PPP1CB, PPP1R14B, PROM2, PRSS22, PRSS23, PSCA, PSENEN, PSMA2, PTGES, PTP4A1, PTP4A2, QPRT, RAC1, RACK1, RARRES1, RDH10, RFX2, RFX3, RHEB, RHOB, RHOBTB3, RNASEK, RND3, RNF145, ROPN1L, RP1, RPL10A, RPL17, RPL21, RPL3, RPL4, RPL41, RPL7A, RPLP0, RPS10, RPS27L, RPS29, RPS4Y1, RPS8, RRAD, RRAS, RSPH1, RSPH4A, RSPH9, RUVBL2, S100A10, S100A12, S100A16, S100A4, S100A7, S100A8, S100A9, S100P, SAA1, SAA2, SACK1A, SAMD9, SAMD9L, SAMHD1, SAT1, SAXO2, SCEL, SCGB1A1, SCGB2A1, SCGB3A1, SCPEP1, SDC1, SDCBP, SEC61G, SELENBP1, SERINC2, SERPINB3, SERPINF1, SET, SH3BGRL3, SLC12A2, SLC26A2, SLC26A4, SLC40A1, SLC6A14, SLURP2, SMAD3, SNTN, SOD1, SOD2, SOX4, SOX9, SPA17, SPACA9, SPAG17, SPAG6, SPATA18, SPEF2, SPMIP6, SPNS2, SPRR1B, SPRR2A, SPRR2D, SPRR3, SPTSSA, SRD5A3, SRSF9, STEAP4, STOML3, SVIL, SYNE1, TAF10, TAPBP, TCN1, TCTN1, TEKT1, TEX26, TFF3, TFPI2, TGFB2, TGM2, TIMP2, TINAGL1, TLE5, TMBIM1, TMEM106B, TMEM190, TMEM231, TMSB10, TMSB4X, TNFAIP2, TNFRSF12A, TNFSF10, TNIP3, TPM1, TPM4, TPPP3, TRAM1, TRIM16, TSPAN19, TTC9, TUBA1A, TUBA4B, TUBB4B, TXNDC17, TXNRD1, UBE2H, UBXN10, UBXN11, UCP2, UFC1, VAMP8, VMO1, VTCN1, VWA3B, WDR38, WDR54, WDR83OS, WFDC2, WNT5A, XDH, YWHAG, ZFP36, ZG16B, ZMYND10
Column: mmc9.xlsx-infected-Unnamed_0
Caption: 7B, infected, bystander, and mock cells were identified and subjected to DE gene analysis (**Table S8**)  Table S8. A list of differentially expressed genes (adjusted p < 0.05) between superficial conjunctival and secretory and ciliated nasal epithelial cells in the infected, bystander, and mock groups

Genes (601): ABCA13, ADAM9, ADGRF1, ADH1C, ADH7, ADIRF, ADSS2, AGR3, AKAP14, ALDH1A1, ALDH1A3, ALDH1L1, ALDH2, ALDH3A1, ALDH3B1, ALDOA, ALOX15, ANKRD37, ANKUB1, ANXA3, AQP3, AQP5, ARHGDIB, ARL3, ARMC3, ARPC1A, ARRDC3, ASAH1, ATP1B1, ATP5MC2, ATP5PO, ATP6V0C, AZGP1, B3GALT5, B4GALT5, B9D1, BCAP29, BCAS1, BID, BIRC3, BPGM, BPIFA1, BPIFB1, BRI3, BSCL2, BTG2, C11orf97, C12orf75, C18orf32, C1orf56, C21orf58, C22orf15, C3, C6orf118, C6orf132, C7orf57, CABCOCO1, CALM1, CALML4, CAMK2N1, CAP1, CAPN13, CAPS, CAPSL, CARS1, CAV2, CBR1, CC2D2A, CCDC146, CCDC17, CCDC170, CCDC190, CCDC33, CCDC74A, CCDC78, CCL20, CCN1, CCN2, CCND1, CD164L2, CD63, CD74, CD81, CD9, CDC42, CDC42EP3, CDC42EP5, CDHR3, CDHR4, CDK6, CDKN1A, CDKN2A, CDKN2B, CEACAM6, CEACAM7, CEBPB, CEBPD, CEP126, CES1, CETN2, CFAP126, CFAP141, CFAP144, CFAP157, CFAP210, CFAP221, CFAP263, CFAP276, CFAP300, CFAP43, CFAP45, CFAP52, CFAP53, CFAP73, CFAP90, CFAP95, CFAP96, CFAP97D2, CFB, CFD, CHST6, CHST9, CIAO2A, CIAO2B, CIB1, CIBAR2, CIMAP1B, CIMAP3, CIMIP1, CIMIP2B, CIRBP, CITED4, CKB, CLDN10, CLDN3, CLDN7, CLIC3, CLTB, CLXN, COQ4, COXFA4L3, CRABP2, CREB3L2, CRIP1, CRIP2, CROCC, CST6, CTSC, CTSD, CXCL1, CXCL14, CXCL2, CXCL3, CXCL5, CXCL6, CXCL8, CYBA, CYP2B6, CYP2F1, CYP4B1, CYSTM1, DDIT4, DEFB1, DEFB4A, DEGS2, DENND2B, DNAAF1, DNAH10, DNAH11, DNAH12, DNAH3, DNAH5, DNAH6, DNAH7, DNAH9, DNAI2, DNAI4, DNAJA4, DNALI1, DNPH1, DRC1, DRC12, DRC3, DRC9, DSC2, DSG2, DST, DTHD1, DUOX2, DUOXA2, DUSP1, DUSP4, DUSP5, DYDC2, DYNC2H1, DYNC2I2, DYNLRB2, DYNLT2B, DYNLT4, ECRG4, EEF1A1, EEF1G, EEF2, EFCAB10, EFHC1, EGR1, EIF3F, EMP1, EMP2, ENC1, ENKUR, EPAS1, EPHX1, ERGIC3, ERICH3, ERO1A, EZR, F3, FABP4, FAM174A, FAM216B, FAM229B, FAM3C, FAM81B, FANK1, FCGBP, FHAD1, FN1, FNDC3B, FOS, FOXC1, FOXJ1, FTH1, FXYD5, FYB1, GABARAP, GALNT1, GALNT5, GCNT3, GDF15, GIPC1, GON7, GPNMB, GPRC5A, GPX1, GRN, GSTA1, GSTA2, GSTP1, GTF2I, H1-0, H1-10, H2AC6, H2AJ, H2AZ1, H2AZ2, H3-3A, H3-3B, H4C3, HEBP2, HES1, HES4, HIF1A, HLA-C, HLA-DRA, HM13, HMGN3, HOATZ, HSP90AA1, HSPBP1, HSPG2, HYDIN, ICAM1, ID1, IER5, IFI27, IFITM2, IFNGR1, IFT172, IFT22, IFT27, IFT43, IFT57, IGFBP3, IGFBP5, IGFBP7, IK, IL1R1, IL1RN, IL32, INSR, ISG15, ITGB1, ITGB6, ITGB8, IVL, JTB, JUN, JUND, KIF21A, KIF9, KLK11, KLK6, KRT13, KRT14, KRT16, KRT17, KRT18, KRT5, KRT6A, KRT6B, KRT7, KRT8, KRT80, KYNU, LAMB3, LCN2, LDHA, LDHB, LDLRAD1, LITAF, LRATD2, LRRC23, LRRC46, LRRIQ1, LY6D, LYN, LYPD2, MACC1, MACROH2A1, MAP1A, MAP3K19, MAPK15, MARCKS, MB, MBOAT2, MET, MGAT4B, MGLL, MICOS10, MICOS13, MIF, MLF1, MMP10, MMP7, MNS1, MORN2, MORN5, MRPS24, MRPS31, MS4A8, MSMB, MT-ATP6, MT-ATP8, MT-ND1, MT-ND4L, MT-ND6, MT1E, MT1G, MUC1, MUC5AC, MUC5B, MUCL1, MYOF, MZT2B, NAMPT, NCCRP1, NDRG2, NDUFB8, NDUFC2, NFKBIA, NFKBIZ, NGRN, NIBAN2, NMB, NME2, NME5, NOS2, NQO1, NR2F6, NR4A1, NRIP1, NSUN7, NTN4, NTS, NUCB2, NUDC, NUPR1, NWD1, ODAD1, OLFM4, OMG, OSCP1, P4HTM, PDCD6, PDLIM4, PDZK1IP1, PHLDA2, PHLDA3, PIERCE1, PIGR, PIP, PLA2G2A, PLAAT3, PLAAT4, PLAC8, PLAU, PLEKHA5, PLEKHS1, PLK2, PMEPA1, POLD4, POLR2J3, PON2, PPBP, PPIL6, PPP1CB, PPP1R14B, PRDX5, PRR15, PRSS22, PRSS23, PRXL2A, PSENEN, PSMA2, PSMA6, PTGES, PTP4A2, RAB11FIP1, RABL2A, RABL2B, RAC1, RACK1, RARRES1, RBIS, RBPMS, RDH10, RHOB, RHOBTB3, RNASEK, RND3, RNF130, RNF145, ROPN1L, RP1, RPL10A, RPL12, RPL17, RPL21, RPL23, RPL27A, RPL3, RPL41, RPL5, RPL7A, RPLP0, RPS10, RPS20, RPS27L, RPS29, RPS4X, RPS4Y1, RPS8, RRAD, RRAS, RSPH1, RSPH4A, RSPH9, RUVBL2, S100A10, S100A12, S100A2, S100A4, S100A7, S100A8, S100A9, S100P, SAA1, SAA2, SACK1A, SAMHD1, SAXO2, SCEL, SCGB1A1, SCGB2A1, SCPEP1, SDC1, SDCBP, SDCBP2, SEC61G, SELENBP1, SEPTIN2, SEPTIN7, SEPTIN9, SERINC2, SERPINB3, SERPINF1, SET, SLC12A2, SLC25A25, SLC25A5, SLC25A6, SLC26A2, SLC26A4, SLC27A2, SLC34A2, SLC40A1, SLC6A14, SLPI, SLURP2, SNTN, SOD1, SOD2, SOX2, SOX4, SOX9, SPA17, SPACA9, SPAG16, SPAG17, SPAG6, SPAG8, SPATA18, SPEF2, SPMIP6, SPRR1B, SPRR2A, SPRR2D, SPRR3, SRD5A3, STEAP3, STEAP4, STK33, STOML3, SULT2B1, SVIL, SYNE1, TAF10, TAPBP, TCN1, TCTN1, TEKT1, TEKT2, TEX26, TFF3, TFPI2, TGM2, TIMP2, TINAGL1, TIPE1, TLE5, TM7SF2, TMEM106B, TMEM190, TMEM213, TMEM231, TMEM238, TMEM54, TMSB10, TMSB4X, TNFAIP2, TNFRSF12A, TNFSF10, TPM1, TPM4, TPPP3, TRAPPC5, TRIM16, TSPAN1, TSPAN19, TSPAN3, TSTD1, TTC29, TTC9, TTLL10, TUBA1A, TUBA4B, TUBB4B, TUSC3, TXNRD1, UBXN10, UBXN11, UCP2, UFC1, UGT2A1, VMO1, VTCN1, VWA3B, WBP1, WDR38, WDR54, WDR83OS, WFDC2, XBP1, XDH, YWHAG, ZFP36, ZG16B, ZMYND10, ZNF428, ZNF487
Column: mmc9.xlsx-bystander-Unnamed_0

Genes (646): ABCA13, ADAM9, ADGRF1, ADH1C, ADH7, ADIRF, ADSS2, AGR3, AK1, AK7, AKAP14, AKR1C1, AKR1C2, ALDH1A1, ALDH1A3, ALDH1L1, ALDH2, ALDH3A1, ALDH3B1, ALDOA, ALOX15, ANKRD37, ANKUB1, ANXA3, APOL1, APOL6, AQP3, AQP5, AREG, ARHGAP18, ARHGDIB, ARL3, ARL4A, ARMC3, ARPC1A, ARRDC3, ASAH1, ATP1B1, ATP5MC2, ATP6V0C, AZGP1, B3GALT5, B4GALT5, B9D1, BBOF1, BCAS1, BDH1, BIRC3, BPGM, BPIFA1, BPIFB1, BRI3, BSCL2, BTG2, C11orf97, C12orf75, C20orf96, C21orf58, C22orf15, C3, C6orf118, C6orf132, C7orf57, CABCOCO1, CALM1, CALML4, CAMK2N1, CAP1, CAPN13, CAPS, CAPSL, CARS1, CAST, CAV2, CBR1, CC2D2A, CCDC146, CCDC17, CCDC170, CCDC190, CCDC33, CCDC74A, CCDC78, CCL20, CCN1, CCN2, CCND1, CD164L2, CD63, CD74, CD9, CDC42EP3, CDC42EP5, CDC50A, CDHR3, CDHR4, CDK6, CDKN1A, CDKN2A, CDKN2B, CDV3, CEACAM5, CEACAM6, CEACAM7, CEBPB, CEBPD, CEP126, CES1, CETN2, CFAP126, CFAP141, CFAP144, CFAP157, CFAP210, CFAP221, CFAP263, CFAP276, CFAP300, CFAP43, CFAP45, CFAP52, CFAP53, CFAP73, CFAP77, CFAP90, CFAP95, CFAP96, CFAP97D2, CFD, CHST6, CHST9, CIAO2A, CIAO2B, CIB1, CIBAR2, CIMAP1B, CIMAP3, CIMIP1, CIMIP2B, CIRBP, CITED4, CKB, CLDN10, CLDN3, CLDN7, CLIC1, CLIC3, CLTB, CLXN, COQ4, COX5A, COXFA4L3, CRABP2, CREB3L2, CRIP1, CRIP2, CROCC, CSPP1, CST6, CTSC, CTSD, CXCL17, CXCL2, CXCL3, CXCL5, CXCL6, CXCL8, CYBA, CYP2B6, CYP2F1, CYP4B1, CYSTM1, DBI, DCDC2B, DDIT4, DEFB4A, DEGS2, DHRS3, DMKN, DNAAF1, DNAAF3, DNAH10, DNAH11, DNAH12, DNAH3, DNAH5, DNAH6, DNAH7, DNAH9, DNAI1, DNAI2, DNAI4, DNAJA4, DNALI1, DNPH1, DPCD, DRC1, DRC12, DRC2, DRC3, DRC9, DSC2, DSG2, DTHD1, DUSP4, DUSP5, DYDC2, DYNC2H1, DYNC2I2, DYNLRB2, DYNLT2B, DYNLT4, DZIP3, ECRG4, ECT2L, EEF1A1, EEF1G, EEF2, EFCAB10, EFHC1, EGR1, EIF3F, EMP1, EMP2, ENC1, ENKUR, EPAS1, EPHX1, ERGIC3, ERICH3, ERO1A, F3, FABP5, FAM174A, FAM216B, FAM229B, FAM3C, FAM81B, FANK1, FBXO15, FHAD1, FN1, FNDC3B, FOS, FOXC1, FOXJ1, FTH1, FXYD3, FYB1, GABARAP, GALNT1, GALNT5, GAPDH, GCNT3, GDF15, GIPC1, GLRX, GNB1, GON7, GPRC5A, GPX1, GPX4, GRN, GSTA1, GSTA2, GSTP1, GTF2I, H1-0, H1-10, H1-2, H2AC6, H2AJ, H2AZ1, H2AZ2, H3-3A, H3-3B, H4C3, HDAC9, HEBP2, HES1, HES4, HIF1A, HLA-B, HLA-C, HLA-DRA, HMGN3, HNRNPA1, HOATZ, HSP90AA1, HSPBP1, HSPG2, HSPH1, HYDIN, ICAM1, ID1, IDO1, IER5, IFI27, IFI6, IFNGR1, IFT172, IFT22, IFT27, IFT38, IFT43, IFT57, IGFBP2, IGFBP3, IGFBP5, IGFBP7, IK, IL19, IL1B, IL1RN, INSR, ISG15, ITGB1, ITGB6, ITGB8, IVL, JTB, JUN, JUND, KIF21A, KIF9, KLK11, KLK5, KLK6, KLK7, KLK8, KRT13, KRT16, KRT17, KRT18, KRT23, KRT5, KRT7, KRT8, KRT80, LAMB3, LCN2, LDHA, LDHB, LDLRAD1, LGALS1, LIPH, LITAF, LRATD2, LRRC23, LRRC46, LRRIQ1, LRTOMT, LTF, LY6D, LYN, LYPD2, MACC1, MACROH2A1, MAL2, MAP1A, MAP3K19, MAPK15, MARCKS, MBOAT2, MET, MGLL, MICOS10, MICOS13, MIF, MLF1, MMP10, MNS1, MORN2, MORN5, MRPS24, MRPS31, MS4A8, MSMB, MT-ATP6, MT-ATP8, MT-ND3, MT-ND4, MT-ND4L, MT-ND6, MT1E, MUC1, MUC5AC, MUC5B, MYEOV, MYH14, MYOF, MZT2B, NAMPT, NARS1, NCCRP1, NDRG2, NDUFC2, NENF, NFKBIZ, NGRN, NIBAN2, NMB, NME2, NME5, NOS2, NPHP1, NQO1, NR2F6, NR4A1, NRIP1, NSUN7, NTN4, NTS, NUCB2, NUDC, NUDT14, NUPR1, NWD1, ODAD1, ODAD4, ODF2L, OLFM4, OMG, OSCP1, P4HTM, PACRG, PDCD6, PDLIM4, PDLIM5, PDZK1IP1, PHLDA2, PHLDA3, PIERCE1, PIGR, PIP, PLAAT3, PLAAT4, PLAC8, PLAT, PLAU, PLCG2, PLEKHB1, PLEKHS1, PLK2, PMEPA1, PON2, PPBP, PPIL6, PPOX, PPP1CB, PPP1R14B, PRDX1, PRDX5, PRR15, PRSS22, PRSS23, PRXL2A, PSENEN, PSMA2, PSMA6, PTGES, PTP4A2, RAB11FIP1, RABL2A, RABL2B, RAC1, RACK1, RARRES1, RBIS, RDH10, REEP3, RFX2, RHOB, RNASEK, RND3, RNF130, RNF145, RNF213, ROPN1L, RP1, RPL10A, RPL17, RPL21, RPL23, RPL27A, RPL3, RPL4, RPL41, RPL5, RPL7A, RPLP0, RPS10, RPS20, RPS27L, RPS29, RPS3, RPS4X, RPS4Y1, RPS7, RRAS, RSPH1, RSPH4A, RSPH9, RUVBL1, RUVBL2, S100A10, S100A2, S100A4, S100A7, S100A8, S100A9, S100P, SAA1, SAA2, SACK1A, SAMD9, SAMHD1, SARAF, SAXO2, SAXO4, SCEL, SCGB1A1, SCGB2A1, SCPEP1, SDC1, SEC61G, SELENBP1, SEPTIN2, SEPTIN7, SEPTIN9, SERINC2, SERPINB3, SERPINF1, SET, SF3B2, SLC12A2, SLC25A5, SLC25A6, SLC26A2, SLC26A4, SLC27A2, SLC34A2, SLC6A14, SLPI, SLURP2, SNTN, SOD1, SOX2, SOX4, SOX9, SPA17, SPACA9, SPAG16, SPAG17, SPAG6, SPAG8, SPATA18, SPEF2, SPMIP6, SPRR1B, SPRR2A, SPRR2D, SPRR3, SPTSSA, SRD5A3, SRI, SSB, STEAP3, STEAP4, STING1, STK33, STOML3, SULT2B1, SVIL, SVIP, SYNE1, TAF10, TAPBP, TCTN1, TEKT1, TEKT2, TEX26, TFF3, TFPI2, TGM2, TIMP2, TINAGL1, TIPE1, TLE5, TM7SF2, TM9SF1, TMEM106B, TMEM190, TMEM213, TMEM231, TMEM238, TMPRSS4, TMSB10, TMSB4X, TNFAIP2, TNFRSF12A, TNFSF10, TOGARAM2, TPM1, TPM4, TPPP3, TRAPPC5, TRIM16, TSPAN1, TSPAN19, TSPAN3, TSTD1, TTC29, TTC9, TTLL10, TUBA1A, TUBA4B, TUBB4B, TUSC3, TXNIP, TXNRD1, UBB, UBE2H, UBXN10, UBXN11, UCP2, UFC1, UGT2A1, VAMP2, VMO1, VTCN1, VWA3A, VWA3B, WBP1, WDR38, WDR54, WDR83OS, XBP1, XDH, YWHAG, YWHAZ, ZFP36, ZG16B, ZMYND10, ZNF428, ZNF487
Column: mmc9.xlsx-mock-Unnamed_0

Paper: PMC9222349 (part 5 of 7)
